Gene lists read by software from the paper's tables and supplementary files (Rummagene). Names were converted to human gene symbols, whatever the organism studied; row order is not kept.

Genes (7): A1BG, F9, GPD1, GYS2, MOGAT2, RDH16, SLC27A2
Column: Table_2.DOCX-0-STEAP3
Caption: positive and negative association with STEAP3 were shown in the heatmaps (Figures 5B,C and **Supplementary Tables 2**)  Click here for additional data file

Genes (9): ABAT, ALDH8A1, APOF, CP, FETUB, HP, ITIH4, THRSP, TTC36
Column: Table_2.DOCX-0-GLYATL1
Caption: positive and negative association with STEAP3 were shown in the heatmaps (Figures 5B,C and **Supplementary Tables 2**)  Click here for additional data file

Genes (8): AADAT, C1S, C6, HSD17B13, MST1, SAA4, SERPING1, SLC25A47
Column: Table_2.DOCX-0-SERPINA11
Caption: positive and negative association with STEAP3 were shown in the heatmaps (Figures 5B,C and **Supplementary Tables 2**)  Click here for additional data file

Genes (9): C1R, CPED1, CYP2A6, CYP4F2, DHODH, SAA2, SERPINA10, SLC22A1, SLC46A3
Column: Table_2.DOCX-0-GBP7
Caption: positive and negative association with STEAP3 were shown in the heatmaps (Figures 5B,C and **Supplementary Tables 2**)  Click here for additional data file

Genes (9): ACSM5, ARG1, ECHDC2, GCGR, MFAP3L, NR1I2, PLGLB2, REEP6, SAA1
Column: Table_2.DOCX-0-C9
Caption: positive and negative association with STEAP3 were shown in the heatmaps (Figures 5B,C and **Supplementary Tables 2**)  Click here for additional data file

Genes (9): ASIC1, CSE1L, MARCKSL1, MTA3, NDRG3, PEA15, PITX1, SOX12, UBAP2L
Column: Table_3.DOC-0-DNMT3A
Caption: For investigating the biological meaning of STEAP**3**  Click here for additional data file

Genes (9): BLMH, CACYBP, HMGA1, LZTS2, PYGO2, RBMX, TRIM28, TYRO3, VPS72
Column: Table_3.DOC-0-ZNF530
Caption: For investigating the biological meaning of STEAP**3**  Click here for additional data file

Genes (8): CDCA7, CLSTN1, CTSV, ENTREP3, HNRNPU, HSF2BP, RACGAP1, SYNGR1
Column: Table_3.DOC-0-CCDC97
Caption: For investigating the biological meaning of STEAP**3**  Click here for additional data file

Genes (9): BEND3, CBX3, COPS7B, PGC, PI4KB, POU2AF3, SLC6A8, TLL2, TMEM201
Column: Table_3.DOC-0-NAP1L1
Caption: For investigating the biological meaning of STEAP**3**  Click here for additional data file

Genes (9): CACNG4, EHMT2, ILF2, RALY, RNF216, SETDB1, SPATS2, TPD52L2, USP39
Column: Table_3.DOC-0-ZNF416
Caption: For investigating the biological meaning of STEAP**3**  Click here for additional data file

Genes (744): AACS, AAK1, ABCC10, ABCC4, ABCC5, ABCF2, ABL2, ACLY, ACSL4, ADA, ADAMDEC1, ADAR, AGO2, AGPAT1, AGRN, AKR1B10, AKR1C3, ALB, ALDOA, ALMS1, ANGEL2, ANGPT1, ANKRD27, ANKRD29, ANKRD36B, ANKS6, ANLN, ANO10, ANXA2, AP3M2, APOBEC3B, ARHGEF3, ARID4B, ARMC1, ASAP1, ASAP2, ASH1L, ASPH, ASPM, ASXL2, ATAD2, ATF6, ATP1B1, ATP1B3, ATP5F1C, ATP6AP1, ATP6V1C1, ATP6V1H, ATXN1, AURKA, B3GALNT2, BAMBI, BARD1, BBLN, BBX, BCAT1, BCCIP, BICC1, BIRC5, BLM, BLOC1S3, BLVRA, BORA, BSG, BTN2A1, BUB1, BUB1B, BUB3, C12orf75, C1orf198, C6orf136, C8orf33, C8orf76, CA12, CACYBP, CADM1, CAMSAP2, CAP2, CASK, CBFA2T2, CCAR1, CCDC102B, CCDC34, CCDC86, CCDC93, CCL18, CCL20, CCNA2, CCNB1, CCNB2, CCNE2, CCT6A, CD109, CD2, CD200, CD34, CD52, CDC20, CDC25C, CDC7, CDCA3, CDCA5, CDK1, CDK16, CDK6, CDKN2A, CDKN2B, CDKN2C, CDKN3, CELF6, CENPE, CENPF, CENPK, CENPL, CENPU, CENPW, CEP152, CEP350, CEP41, CEP55, CEP68, CEP83, CHD1L, CHD7, CHML, CHPT1, CHST11, CKAP2, CKAP2L, CKAP4, CKS2, CNIH4, CNOT4, CNOT6, COA6, COG2, COL15A1, COL1A1, COL1A2, COL4A1, COL4A2, COL5A2, COL8A1, COX20, COX7B2, CPD, CPSF6, CRIPT, CS, CSPP1, CTHRC1, CTPS2, CTSA, CTSC, CUX1, CXCL10, CYRIB, CYTH2, DCAF13, DCDC2, DCLRE1C, DCTN5, DDX39A, DEPDC1, DEPDC1B, DESI2, DGKH, DGKQ, DIAPH3, DLG5, DLGAP5, DNAH14, DNAJB6, DNAJC6, DNMT3A, DOCK9, DONSON, DRC8, DSCC1, DSTYK, DTL, DTNA, DUT, DVL3, DYNC1H1, DYRK2, E2F3, E2F8, EBF1, ECT2, EDIL3, EFNA4, EHD4, EHMT2, EIF3H, ELOVL2, ENAH, ENTPD1, EPSTI1, ERMP1, EXOSC4, EZH2, FAIM, FAM13C, FAM169A, FAM219B, FAM3B, FAM50A, FANCD2, FANCG, FANCI, FAT1, FBXO32, FGF13, FIGNL1, FLVCR1, FNBP4, FOXK2, FOXM1, FOXP1, FRMD3, FTH1, FZD6, FZD7, GALNT10, GDI1, GGPS1, GINS1, GJC1, GLA, GLMP, GLS, GLUL, GM2A, GMNN, GNAL, GNPAT, GOLGA8A, GOLM1, GOLPH3L, GON4L, GPATCH2, GPATCH4, GPC3, GPD1L, GPR158, GRAMD1A, GREB1, GRK3, GSN, GSTA4, H1-2, H2AX, HARS2, HAUS3, HDAC11, HEATR1, HELLS, HERC6, HEXA, HEY1, HGH1, HJURP, HKDC1, HLA-A, HLA-F, HMGA1, HMGB2, HMGCS1, HMGN4, HMMR, HNRNPC, HNRNPU, HOMER1, HOXA13, HOXA3, HOXD4, HRCT1, HSD17B3, HSP90AB1, HSPA4, HSPB1, HSPH1, HTATIP2, IDI1, IFI27, IFI44, IFI6, IFIT3, IFT81, IGF2BP2, IGF2BP3, IGSF3, ILF3, INO80D, INPP5F, INTS8, IQGAP3, IRAK1, IRS1, IRX3, ISG15, ITGA2, ITGA6, ITGB3BP, ITGBL1, JADE2, JCAD, JPT1, KDM5B, KHDC4, KIF11, KIF14, KIF18B, KIF20A, KIF2A, KIF2C, KIF4A, KLHL21, KLHL23, KNL1, KNTC1, KPNA2, KRT23, KRTCAP2, LAMA4, LAMC1, LAMP3, LARP1, LBR, LCN2, LEF1, LENG8, LGALS3BP, LIG3, LMNA, LNPEP, LOXL2, LPCAT1, LPL, LRP11, LRRC1, LRRC69, LSM11, LTBP2, LYZ, MACROH2A2, MAD2L1, MAF1, MAGED2, MANEAL, MAP1B, MAP2, MAP4K4, MARCKS, MATR3, MCM3, MCM4, MCM5, MCM6, MCM7, MCM8, MDK, MDM4, MED12, MELK, MFSD6, MICAL1, MICB, MID1, MIS18BP1, MKI67, MND1, MOB3B, MPP7, MPPED2, MRAP2, MRPS21, MSH2, MSI2, MTERF3, MTFR2, MTR, MUC13, MX1, MYBL1, MYEF2, MYO5A, NAA25, NAA40, NAP1L1, NAV1, NAV3, NBR1, NCAPD2, NCAPG, NCAPH, NCOA2, NCOA3, NDC80, NDE1, NDRG1, NDRG3, NECAB3, NEDD4L, NEK2, NEK3, NEU1, NFYA, NHSL3, NIPAL2, NOTCH3, NPC1, NPM1, NPNT, NQO1, NRCAM, NRXN3, NSD2, NSMAF, NSMCE2, NTAQ1, NUF2, NUP133, NUSAP1, OAS1, OAS2, OAS3, OGA, OIP5, OLFML2B, ONECUT2, OSBPL3, OSGIN1, OTUD6B, PABIR2, PABPC1, PABPC3, PABPN1, PACC1, PALLD, PAQR9, PARD3B, PARP12, PARPBP, PARVB, PBK, PBXIP1, PCLAF, PCNA, PDCD2, PDCD5, PDE7A, PDGFA, PDK1, PDZK1, PEAK1, PECAM1, PEG10, PEX6, PGP, PHF20L1, PHYHIPL, PIGC, PLA2G4C, PLAG1, PLCB1, PLCG1, PLEKHA8, PLP2, PLPPR1, PLVAP, PLXNC1, PODXL, POGK, POLA1, POLRMT, PPAT, PPDPF, PPOX, PRAG1, PRC1, PRCC, PRKAA2, PRKAB1, PRKD2, PRKDC, PRR11, PRRC2C, PRUNE1, PRXL2B, PSMD4, PSMG3, PSPH, PTGFRN, PTK2, PTPN14, PTPRG, PTPRH, PTTG1, PUS7, RAB11FIP4, RAB3B, RACGAP1, RAD51AP1, RAP2A, RARRES1, RASAL2, RASSF4, RB1CC1, RBIS, RBM12B, RBM15, RBM24, RBP7, RCAN3, RCC2, RCN2, RFC4, RFX5, RGCC, RGS10, RGS5, RHBDF2, RHNO1, RIPK2, RMI2, RNASEH2A, RNF157, RNF213, RNF44, RO60, ROBO1, RP9, RPL31, RPP40, RPRD2, RPS6KA3, RRAGD, RRM2, RRM2B, RRP15, RRS1, RTN1, RUSC1, SAC3D1, SACK1D, SACK1H, SACS, SAE1, SAMD9L, SATB2, SBNO1, SCRIB, SEMA3G, SEPTIN6, SEPTIN8, SESTD1, SETDB1, SF3B4, SFN, SGO2, SHCBP1, SINHCAF, SIPA1L2, SIX1, SLAMF8, SLC1A3, SLC22A5, SLC26A2, SLC38A1, SLC38A6, SLC38A9, SLC39A10, SLC44A3, SLC51B, SLC52A2, SLC7A11, SLC7A6, SLC9A6, SLCO2A1, SMARCA4, SMARCC1, SMG7, SMOC2, SMPX, SMURF2, SMYD2, SMYD3, SNX27, SORT1, SOS1, SOWAHA, SOX13, SOX4, SOX9, SPAG4, SPATS2, SPC25, SPDL1, SPINK1, SPP1, SPSB1, SPTAN1, SQLE, SQSTM1, SRXN1, SSUH2, STAMBPL1, STAT1, STAU2, STC1, STIL, STIP1, STK39, STMN1, STRN, STX6, STXBP6, SUCO, SULT1C2, SYNJ2, TAF1A, TAP1, TAP2, TARBP1, TBC1D31, TBCE, TCHP, TDRD7, TDRKH, TEAD2, TEFM, TERF1, TESC, TET3, TGFBR1, THEM4, THOC2, THY1, TIGD1, TIGD7, TIPRL, TK1, TKT, TLCD1, TMEM106C, TMEM245, TMEM267, TMEM64, TMEM68, TMEM98, TMPO, TNFRSF21, TNFSF15, TNFSF4, TNPO1, TOMM40L, TOP1MT, TOP2A, TOP6BL, TOR1AIP2, TP53BP2, TP53I3, TPM2, TPR, TPX2, TRAF5, TRIM11, TRIM16, TRIM31, TRIM52, TRIM6, TRIM69, TRIM71, TRIP13, TRMT13, TRMT6, TTC13, TTK, TTL, TTLL4, TUFT1, TULP3, TXNRD1, TYMS, UBAP2, UBAP2L, UBE2A, UBE2C, UBE2S, UBE2T, UBN2, UBQLN4, UBR5, UHRF1, UPF3B, USP21, UTP14A, UXS1, VAMP1, VARS1, VASH2, VCPIP1, VGLL4, VIRMA, VPS13B, VPS45, VRK1, VSIG10L, VWF, WASHC5, WNK1, WWC3, XPO1, XPO5, XPR1, YWHAZ, ZBED3, ZBTB33, ZBTB37, ZBTB41, ZC3H3, ZC3HAV1, ZFP62, ZIC2, ZNF165, ZNF207, ZNF226, ZNF260, ZNF302, ZNF318, ZNF398, ZNF532, ZNF544, ZNF605, ZNF618, ZNF623, ZNF704, ZNF738, ZNF746, ZNF862, ZSWIM5, ZWINT
Column: Table_1.XLS-GSE6764_UP-Gene_symbol
Caption: genes in GSE14520, and 343 up-regulated genes and 258 down-regulated genes in GSE14323, respectively (**Supplementary Table 1**)  Click here for additional data file

Genes (797): AADAT, ABAT, ABCA6, ABCA8, ABCC9, ABCD3, ABCG2, ABCG8, ABHD15, ABHD2, ABHD5, ABHD6, ACAA1, ACAA2, ACACB, ACADL, ACADS, ACADSB, ACAT1, ACKR5, ACMSD, ACOX2, ACP4, ACSL1, ACSM3, ACSM5, ACTR3C, ACVR1C, ADAMTS1, ADAMTS13, ADAMTSL3, ADCY1, ADGRA3, ADGRG6, ADGRG7, ADH1B, ADH4, ADH6, ADIRF, ADK, ADORA3, ADRA1A, ADSS1, AGL, AGPAT2, AGTR1, AGXT, AGXT2, AHNAK, AIG1, AKAP9, AKR1D1, AKR7A3, ALDH2, ALDH6A1, ALDH8A1, ALDOB, ALKBH7, ALPL, AMDHD1, AMN, ANG, ANGPTL1, ANGPTL3, ANGPTL6, ANK3, ANKRD35, ANKRD55, ANPEP, ANTXR2, ANXA10, ANXA3, AOC1, AOX1, APOA4, APOA5, APOB, APOF, APOH, AQP3, ARG1, ARHGAP10, ARHGAP20, ARHGEF26, ARK2C, ARLN, ARMC6, ARSD, ART4, ASCL1, ASL, ASPA, ASPG, ASPN, ASS1, ATF3, ATF5, ATP11C, AVPR1A, AXL, AZGP1, B3GNT2, BASP1, BBOX1, BCHE, BCKDHB, BCL2L10, BCO2, BDH1, BDH2, BHLHE40, BMPER, C11orf71, C11orf96, C1QTNF1, C1R, C1RL, C1S, C1orf162, C2, C21orf91, C6, C7, C8A, C8B, C9, C9orf72, CA2, CACNB2, CAPN3, CAT, CBLN3, CBR4, CBS, CCBE1, CCDC196, CCDC198, CCDC3, CCDC71L, CCL2, CCL23, CCL4, CCN1, CCR1, CD14, CD163, CD1D, CD300A, CD4, CD5L, CDA, CDC37L1, CDC50A, CDH1, CDH19, CDHR2, CETP, CFI, CFL2, CFP, CH25H, CHST4, CHST7, CIDEB, CITED2, CLDN1, CLEC1B, CLEC2B, CLEC4G, CLEC4M, CLIC4, CLN8, CLRN3, CLTRN, CLU, CLYBL, CNDP1, CNGA1, CNTLN, CNTN3, CNTN4, COBLL1, COLEC10, COLEC11, COMT, CP, CPEB3, CPED1, CPN1, CPN2, CR1, CRHBP, CSAD, CSRNP1, CTBS, CTNNA3, CTSB, CX3CR1, CXCL12, CXCL14, CXCL2, CXCR2, CYP1A2, CYP26A1, CYP2A6, CYP2A7, CYP2B6, CYP2C18, CYP2C19, CYP2C8, CYP2C9, CYP39A1, CYP4A11, CYP4F12, CYP4F2, CYP4F3, CYP4V2, CYP8B1, DAB1, DACH1, DAO, DBH, DBT, DCAF11, DCN, DCTD, DCUN1D3, DDAH1, DEPDC7, DGAT2, DHODH, DIP2C, DIRAS3, DMGDH, DNAJB9, DNAJC12, DNAJC22, DNAJC3, DNALI1, DNASE1L3, DORIP1, DPF3, DPT, DSE, DSEL, DUSP1, DYNLT5, ECHDC2, ECM1, ECM2, EDEM1, EDNRB, EGR1, EGR2, EGR3, EHD3, ENO3, ENPEP, ENPP1, EPAS1, EPB41L4B, EPB41L5, EPHA2, EPHX2, EPO, EPOR, ERICH1, ERLIN1, ESR1, ETFDH, ETS2, EVA1A, EXPH5, F11, F8, F9, FABP1, FAH, FAHD2A, FAM110C, FAM13A, FAM149A, FAM151A, FAM229B, FAM9B, FANCC, FAXDC2, FBP1, FCGR2B, FCGR2C, FCGR3B, FCN2, FCN3, FERMT2, FEZ1, FGA, FGD4, FHL1, FIGN, FITM1, FLRT3, FNDC4, FNIP2, FOS, FOSB, FOXP2, FPR1, FREM2, FTCD, FXYD1, FYB2, FYN, G0S2, GADD45B, GALC, GASK1A, GATA4, GATD3, GATM, GBA3, GCDH, GCGR, GCH1, GCHFR, GCKR, GFRA1, GGT5, GHR, GIPC2, GJB2, GLS2, GLT1D1, GLUD2, GLYAT, GLYCTK, GNA14, GNAO1, GNE, GNMT, GPD1, GPHN, GPM6A, GPR180, GPR65, GRAMD1C, GRB14, GREM2, GRHPR, GRIA3, GSPT2, GSTZ1, GYG2, GYS2, HAAO, HABP2, HADH, HAMP, HAO1, HAO2, HBB, HBD, HCAR3, HEY2, HGF, HGFAC, HHIP, HIBCH, HIPK3, HMGCL, HMGN5, HMOX1, HOGA1, HOOK1, HPGD, HPS5, HPX, HS3ST3B1, HSD17B14, HSD17B2, HSD17B6, ID1, ID2, IDNK, IDO2, IER2, IFNAR1, IGF1, IGFALS, IGFBP3, IGFBP4, IGSF9, IL13RA1, IL13RA2, IL17RC, IL1B, IL1RAP, IL33, IL33R, IL6ST, IMPACT, INHBC, INHBE, INMT, INTS10, ISM1, ITCH, ITGA9, ITIH1, ITIH4, ITLN1, IVD, IYD, JAKMIP2, JUN, JUNB, KALRN, KAZN, KBTBD11, KCND3, KCNK5, KCNMA1, KCNN2, KDM4C, KDM8, KHK, KLF11, KLF4, KLF6, KLHL15, KLKB1, KLRF1, KMO, KNG1, KYNU, LARP1B, LARP6, LCAT, LDB2, LDHD, LGI1, LHX2, LIFR, LILRA2, LILRA5, LILRB5, LIPC, LIPG, LMAN1, LPA, LRG1, LRRC28, LRRK2, LRRN3, LY6E, LYVE1, MAGEH1, MAN1A1, MAN1C1, MAOA, MAP2K1, MARCO, MASP1, MASP2, MAT1A, MAT2A, MBNL2, MCC, MCEE, MCL1, MEP1B, MFAP3L, MFSD2A, MGLL, MICU3, MLYCD, MMAA, MME, MMRN1, MMUT, MNDA, MOCOS, MOGAT2, MPC1, MPDU1, MPDZ, MPPED1, MRC1, MRO, MROH2A, MS4A6A, MS4A7, MSRA, MST1, MT1E, MT1F, MT1G, MT1H, MT1HL1, MT1M, MT1X, MT2A, MTHFD2L, MYO10, N4BP2L1, NAAA, NAMPT, NAP1L5, NAT1, NAT2, NCOR1, NDFIP2, NDRG2, NECTIN3, NEU4, NFIA, NFKBIZ, NHSL1, NMD3, NMRK1, NNMT, NPC1L1, NPR3, NPY1R, NR0B2, NR1H4, NR1I2, NR3C2, NR4A1, NR4A2, NR4A3, NRBF2, NRG1, NTF3, NTN4, OBSL1, OIT3, OLFML3, OSBPL6, P2RY12, P2RY13, PAIP2B, PALM2AKAP2, PALM3, PAMR1, PAPSS2, PBLD, PCDH9, PCK1, PCOLCE, PDE11A, PDE2A, PDE4DIP, PDGFC, PDK4, PDLIM5, PECR, PEMT, PER2, PEX11G, PGCKA1, PGLYRP2, PGM1, PGRMC1, PHGDH, PHLDA1, PHLDB2, PHYHD1, PID1, PIK3AP1, PIK3C2G, PITPNM3, PKD2, PLAAT3, PLAC8, PLAUR, PLD1, PLEK2, PLG, PLGLB2, PLIN1, PLIN2, PLPBP, PLPP3, PLPP5, PLSCR4, PNP, PNPLA4, PON1, PON3, PPBP, PPFIBP1, PPID, PPL, PPM1K, PPP1R1A, PPP1R3B, PRG4, PRKAG2, PRKAR2B, PRODH2, PROK2, PROM1, PROS1, PROZ, PRRG4, PSAT1, PTGR3, PTGS2, PTH1R, PTPRB, PTPRD, PTPRS, PTS, PWWP3B, PXDC1, PXMP2, PZP, QDPR, RAB17, RAB27A, RAB27B, RAMP3, RBMS3, RBP5, RCAN1, RCL1, RDH12, RDH16, REEP3, RETREG1, RFLNB, RGS7, RHEB, RHOB, RIDA, RIPOR3, RMDN2, RNASE4, RND3, RNF125, RSPO3, RTL6, RTP3, RWDD2B, RXRA, S100A12, S100A8, S100A9, SAMD12, SAMD5, SARDH, SC5D, SCG5, SEC14L4, SELE, SEMA5A, SEMA6D, SEPSECS, SERPINA10, SERPINA4, SERPINE1, SGPP1, SHBG, SIGIRR, SIK1, SKAP1, SLAIN1, SLC16A10, SLC16A2, SLC16A4, SLC17A2, SLC17A3, SLC19A3, SLC1A1, SLC22A1, SLC22A7, SLC25A20, SLC25A25, SLC25A37, SLC25A47, SLC27A5, SLC28A1, SLC31A1, SLC35A3, SLC35D1, SLC37A4, SLC38A4, SLC39A14, SLC39A8, SLC3A1, SLC41A2, SLC43A3, SLC44A1, SLC46A3, SLC4A4, SLC6A12, SLC6A13, SLC6A16, SLC7A2, SLC9B2, SLCO1A2, SLCO1B3, SLCO2B1, SLCO4C1, SMARCA2, SMIM14, SMIM19, SMIM24, SOCS2, SOCS3, SORL1, SPART, SPRY2, SPRYD4, SRD5A1, SRD5A2, SREBF1, SRPRA, SRPX, ST3GAL6, ST6GAL1, ST6GAL2, STAB2, STARD5, STEAP3, STEAP4, STX11, SUCLG2, SUCNR1, SULT1A1, SULT1A2, SULT1B1, SULT1E1, SYTL5, TAB2, TACSTD2, TAT, TBX15, TCIM, TDO2, TEK, TENM1, TFPI2, TGFA, TGFBR3, THBS1, THRSP, TIGD2, TIMD4, TKFC, TLCD4, TLN2, TLR3, TLR4, TM6SF2, TMEM220, TMEM37, TMEM45A, TMEM47, TMEM53, TMPRSS6, TNFRSF10D, TPD52L1, TPMT, TPPP2, TPST1, TRIB1, TRPM8, TSLP, TSPAN12, TSPAN7, TSPYL5, TTC36, TTPAL, TTR, TUBE1, TUSC1, UBXN8, UGP2, UPB1, UQCR10, UROC1, VIPR1, VKORC1, VNN1, VSIG4, WDFY2, WDR72, XDH, ZBTB21, ZCCHC24, ZDHHC2, ZFP1, ZFP36, ZG16, ZGPAT, ZNF385B
Column: Table_1.XLS-GSE6764_DOWN-Gene_symbol
Caption: genes in GSE14520, and 343 up-regulated genes and 258 down-regulated genes in GSE14323, respectively (**Supplementary Table 1**)  Click here for additional data file

Genes (487): ABCC4, ACACA, ACBD3, ACLY, ACP1, ACSL3, ACSL4, ACTL6A, ADAM9, ADNP, ADSL, ADSS2, AFP, AGFG1, AGO2, AIDA, AKR1B10, AKR1C3, ALDOA, ANP32E, ANXA2, ARMC1, ASNS, ASPH, ASPM, ATAD2, ATIC, ATP1B3, ATP6V1C1, AURKA, AZIN1, BAG2, BIRC5, BLVRA, BOP1, BTBD3, BTG3, BUB1B, BUB3, C5orf22, C8orf33, CA12, CACYBP, CAMSAP2, CANT1, CANX, CAP2, CAPG, CBX1, CCL20, CCNA2, CCNB1, CCNB2, CCNE2, CCT2, CCT3, CCT5, CCT6A, CDC123, CDC20, CDC23, CDC7, CDK1, CDK4, CDK7, CDKN2A, CDKN2C, CDKN3, CENPA, CENPF, CENPU, CHD1L, CHD7, CKAP2, CKAP4, CKAP5, CKLF, CKS1B, CKS2, CLGN, CLIC1, CLN3, CNIH4, CNPY2, COCH, COG2, COG5, COL15A1, COL1A2, COL2A1, COL4A1, COL4A2, COL5A2, CPD, CPSF6, CSE1L, CSTB, CTSA, DAP3, DBF4, DDX39A, DEK, DESI2, DKC1, DKK1, DLG5, DLGAP5, DLK1, DNAJC2, DNAJC6, DNAJC9, DNMT1, DR1, DTL, DTYMK, DUSP12, E2F3, ECT2, EEF1E1, ELOC, ELOVL2, EMC2, ENAH, ENO1, ENPP2, ENPP4, EPRS1, EZH2, FADS1, FAM50A, FANCI, FBL, FDPS, FEN1, FKBP11, FOXM1, G6PD, GABRE, GBP2, GGPS1, GINS1, GJA1, GLRX3, GLS, GM2A, GMFB, GMNN, GMPS, GNPAT, GNS, GOLM1, GOLPH3L, GOLT1B, GPC3, GSTA4, GTPBP4, GYG1, H2AX, H2AZ1, H2AZ2, HAT1, HEATR1, HELLS, HEY1, HIC2, HJURP, HLTF, HMGA1, HMGB2, HMGN4, HMMR, HNRNPR, HOMER1, HS2ST1, HSP90AB1, HSPA13, HSPA14, HSPA4, HSPH1, IDI1, IGF2BP2, IGF2BP3, IGSF3, ILF2, ILF3, IMPDH2, INAVA, INTS7, INTS8, IRAK1, ISG20L2, ITGA6, ITGB1BP1, ITGB3BP, JPT1, KDELR3, KDM5B, KHDC4, KIF20A, KIF2C, KIF4A, KLHL23, KNTC1, KPNA2, LAGE3, LAMC1, LANCL1, LAPTM4B, LBR, LCN2, LGALS3, LGALS8, LGR5, LMNA, LPCAT1, LPGAT1, LRRC1, LRRC59, LSM4, LYRM4, MAD2L1, MAGEA3, MAGEA6, MAGED4B, MAP4K4, MAPK1, MAPK9, MAPRE1, MARCKS, MCM2, MCM3, MCM4, MCM5, MCM6, MCM7, MDK, ME1, MELK, MEP1A, METTL5, MID1IP1, MKI67, MMD, MMP12, MMP9, MOB4, MOSPD1, MPZL1, MRPL13, MRPL42, MRPL9, MRPS17, MSH2, MTR, MUC13, MYO5C, NAP1L1, NCAPG, NDC80, NDRG1, NEB, NECAB3, NEDD4L, NEK2, NEK7, NELFE, NEU1, NME1, NOL7, NOP56, NPC1, NPM1, NQO1, NRAS, NSD2, NT5DC2, NTAQ1, NUP107, NUP133, NUP155, NUP205, NUP37, NUSAP1, ODC1, OLA1, ORMDL2, P4HA2, PAIP1, PARP1, PARP12, PBK, PCLAF, PCNA, PCOLCE2, PDCD2, PDGFA, PDIA6, PDZK1IP1, PEA15, PEG10, PFDN4, PHLDA2, PIGC, PIR, PKM, PLCB1, PLEKHF2, PLP2, PLPPR1, PLVAP, PLXNC1, PNMA1, PNO1, PODXL, POGK, POLE2, POLR2K, POLR3C, PRC1, PRCC, PRELID3B, PRIM1, PRKDC, PRMT3, PRP4K, PSMB4, PSMD10, PSMD14, PSMD4, PSME3, PSPH, PTTG1, PUS7, RAB29, RABIF, RACGAP1, RAD21, RAD51AP1, RALA, RAN, RAP2A, RBBP8, RBCK1, RBM12, RBM3, RBM34, RCN2, REG3A, RFC1, RFC3, RFC4, RFX5, RGS5, RHEB, RMI1, RNF187, ROBO1, RPN2, RPS21, RPS6KC1, RRAGD, RRM1, RRM2, RRP15, RRS1, S100A10, S100P, SAC3D1, SAE1, SCAMP3, SCNM1, SCRIB, SDF2L1, SEC23B, SERPINB1, SERPINI1, SF3B4, SFN, SGCE, SINHCAF, SLBP, SLC12A4, SLC1A4, SLC38A6, SLC6A8, SLC7A1, SMARCA4, SMARCC1, SMC3, SMC4, SMYD3, SNRPB, SNRPD1, SNRPD2, SNRPE, SOBP, SOX4, SOX9, SPAG5, SPARC, SPINK1, SPON2, SPP1, SQLE, SQSTM1, SRI, SSR1, SSR2, SSX1, STAM, STIP1, STK17A, STK39, STMN1, SUB1, SUCO, SULT1C2, SUZ12, SYNCRIP, SYNJ2, SYPL1, TACC3, TAF9, TARBP1, TASOR, TBC1D16, TBCE, TCEAL9, TES, TFPI, TFRC, TKT, TM4SF1, TMCO1, TMED3, TMEM106C, TMEM38B, TMEM97, TMPO, TOMM20, TOP2A, TOPBP1, TOX3, TP53BP2, TP53I3, TPD52, TPGS2, TPRKB, TPX2, TRIM24, TRIM37, TRIP13, TTC13, TTK, TUBA1B, TUBA1C, TUBB2A, TUBG1, TUFT1, TXNDC9, TXNRD1, TYMS, UBA2, UBAP2L, UBD, UBE2Q1, UBR5, UCHL5, UCK2, USP1, UTP18, UTP25, UXS1, VBP1, VCAN, VIL1, VNN2, VPS45, VPS72, VRK1, WASHC5, WDR12, XPOT, YWHAB, YWHAH, YWHAZ, ZWINT
Column: Table_1.XLS-GSE14520_UP-Gene_symbol
Caption: genes in GSE14520, and 343 up-regulated genes and 258 down-regulated genes in GSE14323, respectively (**Supplementary Table 1**)  Click here for additional data file

Genes (547): AASS, ABAT, ABCA6, ABCA8, ABCB4, ABCC6, ABCG2, ABCG5, ABHD2, ABHD6, ACAA1, ACAA2, ACACB, ACADL, ACADS, ACADSB, ACADVL, ACBD4, ACOX2, ACSL1, ACSL5, ACSM3, ACSM5, ACY1, ADAMTSL2, ADAMTSL3, ADCY1, ADGRA3, ADGRG6, ADH1A, ADH1B, ADH6, ADI1, ADIRF, ADRA1A, AFM, AGL, AGXT, AKR1C4, AKR1D1, AKR7A3, ALAS1, ALB, ALDH1B1, ALDH1L1, ALDH2, ALDH4A1, ALDH5A1, ALDH6A1, ALDH8A1, ALDOB, AMACR, ANGPTL3, ANGPTL4, ANK3, ANO1, ANXA10, AOX1, APCS, APOA1, APOC3, APOC4, APOF, AQP3, AQP9, AR, ARG1, ASGR1, ASL, ASPA, ASPN, ASS1, ATF5, AUTS2, AZGP1, BAAT, BBOX1, BCHE, BCKDHB, BDH1, BDH2, BGN, BHMT, BHMT2, C1QTNF1, C1R, C1RL, C1S, C4BPA, C6, C7, C8A, C8B, C9, CA2, CA5A, CAPN3, CAT, CBR4, CBS, CCL16, CCL19, CCL21, CCN1, CD14, CD163, CD1D, CD302, CD4, CD5L, CD81, CDA, CDC14B, CDC37L1, CDHR2, CDHR5, CDO1, CES1, CES2, CETP, CFHR4, CFI, CFP, CFTR, CHRD, CHST4, CIDEB, CLEC1B, CLEC4M, CLU, COBLL1, COL6A1, COL6A2, COLEC11, COMT, CP, CPEB3, CPN1, CPN2, CPS1, CPT2, CRHBP, CRISPLD2, CRYL1, CSAD, CTH, CTSO, CUX2, CXCL12, CXCL14, CXCL2, CYFIP2, CYP1A1, CYP1A2, CYP26A1, CYP2A6, CYP2B6, CYP2C18, CYP2C19, CYP2C8, CYP2C9, CYP2D6, CYP2E1, CYP2J2, CYP39A1, CYP3A4, CYP3A43, CYP3A5, CYP3A7, CYP4A11, CYP4F12, CYP4F2, CYP4F3, DAO, DCN, DCXR, DEFB1, DHODH, DHRS1, DHTKD1, DIO1, DMD, DNAJC12, DNASE1L3, DPT, DPYS, DUSP1, DUSP6, ECHDC2, ECHDC3, ECHS1, ECM1, ECM2, EDNRB, EFHD1, EGR1, EHHADH, EIF5, ENO3, ENPEP, ENTPD5, EPB41L4B, EPHX2, ESR1, ETFDH, ETNPPL, ETS2, EXPH5, F11, F12, F9, FABP1, FAH, FAHD2A, FAM13A, FAM149A, FAXDC2, FBLN5, FBP1, FCGR2B, FCN2, FCN3, FETUB, FGA, FGB, FGFR2, FMO2, FMO3, FMO4, FOLH1, FOS, FOSB, FOXO1, FST, FTCD, FXYD1, FYN, G0S2, G6PC1, GABARAPL1, GADD45A, GADD45B, GBA3, GCDH, GCGR, GCH1, GCKR, GGT5, GHR, GK, GLS2, GLYAT, GNE, GNMT, GOT2, GPD1, GPLD1, GPM6A, GRAMD1C, GREM2, GRHPR, GSTA1, GSTM2, GSTZ1, GYS2, HAAO, HABP2, HADH, HAGH, HAL, HAMP, HAO1, HAO2, HBA1, HBA2, HBB, HDAC6, HGD, HGF, HGFAC, HLA-C, HLF, HMGCL, HMGCS2, HP, HPD, HPGD, HPR, HPX, HRG, HSD11B1, HSD17B2, HSD17B6, HYAL1, ID1, ID2, ID4, IER2, IFITM1, IGF1, IGFALS, IGFBP1, IGFBP3, IGFBP4, IGL, IL1RAP, IRF8, ITIH1, ITIH4, IVD, JCHAIN, JUNB, KAZN, KCNJ8, KCNN2, KDM8, KHK, KLF9, KLHL2, KLKB1, KMO, KYNU, LCAT, LECT2, LEPR, LHX2, LIME1, LIPC, LIPG, LONP2, LPA, LUM, LY6E, LYVE1, MACROD1, MAGI1, MAN1C1, MARCO, MASP2, MAT1A, MBL2, MFAP3L, MGLL, MME, MMUT, MPC1, MPDZ, MRC1, MS4A6A, MSRA, MST1, MT1E, MT1F, MT1G, MT1H, MT1HL1, MT1M, MT1X, MT2A, MTHFD1, MTTP, MXRA5, MYLK, MYO10, N4BP2L1, NAAA, NAT1, NAT2, NDRG2, NMRK1, NNMT, NPC1L1, NPY1R, NR0B2, NR1I2, NR1I3, NR3C2, NR4A1, NR4A2, NSUN6, OAT, OGDHL, OLFML3, OTC, PAMR1, PBLD, PCK1, PCK2, PCOLCE, PCSK6, PDGFC, PDGFRA, PDK4, PDLIM5, PEMT, PER1, PFKFB1, PGM1, PHGDH, PHLDA1, PIK3R1, PIPOX, PLAAT3, PLAC8, PLG, PLGLB2, PLIN1, PLPP3, PLSCR4, PON1, PON3, PPARGC1A, PPP1R1A, PRELP, PRG4, PRKAG2, PROC, PRODH, PRODH2, PROZ, PSD3, PTGIS, PTH1R, PXMP2, PZP, QDPR, RAB17, RAB26, RBL2, RBP1, RCAN1, RCL1, RDH16, RDH5, RETREG1, RGN, RHOB, RIDA, RND3, RNF125, RORA, RUNDC3B, SAA1, SAA4, SARDH, SATB1, SCP2, SDS, SEC14L2, SELENBP1, SERPINA10, SERPINA4, SERPINC1, SERPINE1, SERPINF2, SERPING1, SH3YL1, SHBG, SHMT1, SIGIRR, SIK1, SKAP1, SLC10A1, SLC16A2, SLC16A4, SLC17A2, SLC17A3, SLC1A1, SLC1A2, SLC22A1, SLC22A7, SLC23A2, SLC25A15, SLC27A2, SLC27A5, SLC28A1, SLC2A2, SLC35D1, SLC37A4, SLC38A2, SLC38A4, SLC46A3, SLC47A1, SLC4A4, SLC6A12, SLC6A13, SLC6A16, SLCO1B1, SLCO1B3, SLCO2B1, SMAD6, SOCS2, SORBS2, SORD, SORL1, SOX5, SPATA6L, SPP2, SRD5A1, SRD5A2, SRPX, ST3GAL6, STAB1, STAB2, STARD5, STEAP3, SULT1A1, SULT1A2, SULT1E1, SULT2A1, SYNE1, TACSTD2, TAT, TBXA2R, TCIM, TDO2, TF, TFR2, TKFC, TMEM131L, TMEM45A, TMEM47, TNS2, TNXB, TPD52L1, TRIB1, TRIM22, TSC22D3, TSKU, TTC38, TTR, TXNIP, UGT1A4, UGT1A6, UGT2B15, UGT2B28, UPB1, VIPR1, VNN1, VSIG4, XDH, ZBTB16, ZBTB20, ZC3H13, ZCCHC24, ZFP36, ZGPAT
Column: Table_1.XLS-GSE14520_DOWN-Gene_symbol
Caption: genes in GSE14520, and 343 up-regulated genes and 258 down-regulated genes in GSE14323, respectively (**Supplementary Table 1**)  Click here for additional data file

Genes (297): ABCC4, ACSL4, ACTA2, ADA2, ADAMDEC1, AEBP1, AKR1B1, AKR1B10, ALDH1A1, ANK3, ANXA1, ANXA2, ANXA4, APOBEC3G, APOL3, AQP1, ARHGDIB, ARHGEF3, ARL4C, ASPN, ATP1B3, BEX3, BICC1, BIRC3, BLVRA, BTN3A2, C1QB, C7, CALD1, CAPG, CASP1, CCL19, CCL20, CCL21, CCL5, CCN2, CD2, CD24, CD44, CD46, CD48, CD52, CD53, CD69, CD74, CDH11, CELF2, CLDN10, COL14A1, COL15A1, COL1A1, COL1A2, COL3A1, COL4A1, COL4A2, COL5A2, COL6A3, CPE, CPVL, CRIP1, CTSC, CTSK, CTSS, CXCL10, CXCL11, CXCL6, CXCL8, CXCL9, CXCR4, CYP1B1, CYP3A4, CYP3A7-CYP3A51P, CYTIP, DCK, DCN, DDX60, DEFB1, DEPP1, DKK3, DPP4, DPT, DPYSL2, EFEMP1, ELOVL2, EMP1, ENAH, ENPP2, EPCAM, EPHA3, EVI2A, EVI2B, F13A1, F3, FABP4, FABP5, FAP, FAS, FBLN5, FBN1, FCER1A, FCGR2A, FETUB, FGFR2, FGL2, FILIP1L, FMO5, FN1, FRZB, FZD7, GAS1, GEM, GJA1, GLIPR1, GLS, GLUL, GMNN, GPC3, GPNMB, GPR171, GPR183, GSN, GSTA1, GZMA, GZMK, HBB, HLA-B, HLA-DMA, HLA-DMB, HLA-DPA1, HLA-DPB1, HLA-DQA1, HLA-DQB1, HLA-DRA, HLA-DRB1, HLA-F, HMGB2, HSPB8, ID4, IFI16, IFI27, IFI44, IFI44L, IFI6, IFIT1, IFIT3, IGFBP7, IGLL5, IL32, IL7R, IQGAP1, ISG15, ITGA4, ITGBL1, ITK, ITM2A, JAG1, JCHAIN, KCNJ16, KCTD12, KRT23, LAMA2, LAPTM5, LBH, LCP2, LDHB, LECT2, LGALS1, LGALS3, LGALS3BP, LGALS4, LHFPL6, LIPA, LOXL1, LPAR6, LUM, LXN, LY96, LYZ, MARCKS, MDK, MFAP4, MGP, MLIP, MMP2, MMP7, MS4A4A, MTHFD2, MX1, MXRA7, MYH4, MYL9, MYOF, NAP1L1, NCOR2, NIBAN1, NPL, NREP, OAS1, OAS2, OASL, OTC, PDGFD, PDGFRA, PDK4, PDLIM3, PECAM1, PLA2G4C, PLA2G7, PLAT, PLVAP, PLXNC1, PMP22, PNN, PODXL, POSTN, PPT1, PSMB9, PTGDS, PTGER3, PTGER4, PTPRC, RAB31, RAPGEF5, RARRES1, RFX5, RGCC, RGS1, RGS10, RGS2, RGS5, RNASE1, RNASE6, RNASET2, ROBO1, RSAD2, RTP4, S100A10, S100A11, S100A6, SAMSN1, SEL1L3, SERPINE2, SH3BGRL, SH3YL1, SLAMF8, SLC10A1, SLC17A4, SLC1A3, SLC38A6, SNAI2, SOX4, SOX9, SPARC, SPARCL1, SPINT2, SPP1, SPP2, SRGN, STAT1, STMN2, SULF1, SWAP70, TACSTD2, TAGLN, TBC1D9, TCEA2, TCF4, TGFBI, THBS1, THBS2, TIMP3, TM4SF1, TM4SF4, TMSB10, TNFAIP8, TNFRSF21, TNFSF10, TPM1, TPM2, TPM4, TRIM22, TSC22D3, TSPAN8, TUBA1A, TUSC3, TXNIP, TYMS, TYROBP, UCP2, VAMP3, VCAN, VIM, VWF, WIPF1, YWHAZ, ZFAND5, ZNF83
Column: Table_1.XLS-GSE14323_UP-Gene_symbol
Caption: genes in GSE14520, and 343 up-regulated genes and 258 down-regulated genes in GSE14323, respectively (**Supplementary Table 1**)  Click here for additional data file

Genes (243): ABAT, ABCA1, ABCA5, ABHD2, ABLIM3, ACACB, ADGRA3, ADGRG6, ADK, ADRA1A, AGL, AKAP9, ALB, ALDH6A1, ALPL, ANPEP, APOF, AQP3, AR, ARMCX3, ASB13, ASGR1, ATF5, ATG2B, ATP2A2, BCR, BLNK, BLTP2, BMAL1, C1RL, C6, C9, CCDC69, CFHR5, CLEC4M, CPEB3, CPN1, CRELD2, CRP, CTBS, CXCL2, CYP2C18, CYP2C19, DENND4A, DESI1, DHODH, DHRS2, DICER1, DNAJB9, DNAJC12, DNAJC3, DPAGT1, DTX4, EDEM1, EFHD1, EIF2AK3, ELOVL6, ENPP1, ETNK1, EXPH5, FCN2, FCN3, FICD, FNDC4, FZD5, GALNT2, GAREM1, GCH1, GCHFR, GFPT1, GNE, GOLIM4, GPR88, GREM2, GSPT2, GYG2, H6PD, HAMP, HAO2, HPGD, HPS5, HSP90B1, HSPA13, HYOU1, IDH2, IFNAR1, IGF1, IGFLR1, IL1RAP, IL1RN, IL6ST, IMPA2, INHBE, INTS5, INTS6, ITGA1, ITIH4, KCNB1, KCND3, KCNN2, KDM4B, KLHDC10, KLHL2, KRAS, KRT10, LACTB2, LBP, LDLR, LIPG, LPA, LRIF1, MAGT1, MAN1A2, MANEA, MANF, MAOA, MAP2K1, MASP2, MBNL3, MCFD2, MCL1, METAP2, MFAP3L, MLEC, MMACHC, MME, MOCOS, MT1F, MT1G, MT1H, MT1M, MT1X, MTRR, MYRIP, NACC2, NADK, NAMPT, NANS, NAT2, NCOR1, NECTIN3, NFIL3, NMT2, NPAS2, NPC1L1, NRBF2, NRTN, NUCB1, NUCB2, PAIP2B, PAPSS2, PC, PDIA3, PDIA4, PEG3, PGCKA1, PGM3, PID1, PLAAT3, PPP1R1A, PPP1R3C, PRG4, PRKAA1, PROX1, PRPS1, PRRG4, PTP4A2, PTPN3, PTPRF, PZP, RAB14, RAB27A, RAB29, RAB33B, RABAC1, RFC5, RPL38, RSL1D1, RWDD2B, S100A12, S100A8, SALL1, SCLY, SDF2L1, SDF4, SDHAF3, SEC16A, SEC23B, SEC24D, SEC61A1, SEL1L, SERP1, SERPINA10, SERPINF2, SHMT2, SLC11A2, SLC16A7, SLC17A2, SLC1A1, SLC1A4, SLC22A3, SLC25A16, SLC2A10, SLC33A1, SLC39A14, SLC43A3, SLC44A1, SLC5A6, SLC67A2, SLCO1B3, SLCO4C1, SLITRK3, SMPD1, SORBS1, SPEN, SPINK1, SREBF1, SRPRB, SRSF11, ST3GAL6, STARD5, STAT3, STEAP1, STEAP3, SYNE2, TBC1D8B, TBL1X, THADA, TJP2, TMEM97, TPST1, TRAM2, TRIB3, TSPAN13, TTPAL, UFL1, UTP25, WASL, XPOT, YARS1, ZCCHC14, ZCCHC24, ZNF652
Column: Table_1.XLS-GSE14323_DOWN-Gene_symbol
Caption: genes in GSE14520, and 343 up-regulated genes and 258 down-regulated genes in GSE14323, respectively (**Supplementary Table 1**)  Click here for additional data file

Paper: PMC8591264
